Paper: PMC8320640
Gene lists read by software from the paper's tables and supplementary files (Rummagene). Names were converted to human gene symbols, whatever the organism studied; row order is not kept.

Column: mmc1.xlsx-Table_S12-Cholesterol_GO_Genes-Biological_Process
Caption: Supplementary data 1
Genes (45): TPX2, PLK1, TGM2, CALM1, NFKBIA, PRDX1, HES1, DHRS2, FOXO1, UBD, NPM1, HSPA8, ID1, HSD17B12, HNRNPK, PYCR1, ACVR2B, SQLE, FASN, LBR, SOD1, DHCR7, RBPJ, FDFT1, FDPS, LSS, TCF7L2, PLPP3, HMMR, RPS6, PKM, MSMO1, MICB, XBP1, NSDHL, PPME1, HAMP, SKIL, DKK1, CCNB1, MVD, TUBB4B, LARP1, TBX3, CCND1
